Paper: PMC12843060
Gene lists read by software from the paper's tables and supplementary files (Rummagene). Names were converted to human gene symbols, whatever the organism studied; row order is not kept.

Column: life-16-00100.nxml-Table_6-Literature-Validated_Targets
Genes (10): AKT1 CNR1 CNR2 ESR1 GSK3B MMP9 MT-CO2 NOS2 PTPRZ1 SIRT1
